Gene lists read by software from the paper's tables and supplementary files (Rummagene). Names were converted to human gene symbols, whatever the organism studied; row order is not kept.

Genes (129): ABHD17A ANXA1 APMAP APOBEC3G ARL4C ARPC5L ATG2A BIN2 BTG3 C12orf75 C1orf21 CALM1 CASP8 CCL4 CCL5 CCNH CD2 CD3D CD3G CD81 CD8A CD8B CD99 CEMIP2 CLEC2B CLEC2D CMC1 CNOT6L CST7 CTSC CTSW CXCR4 DUSP2 EIF4A1 FCRL6 FGFBP2 FKBP11 FYN GBP5 GNG2 GUK1 GZMA GZMB GZMH GZMK GZMM HCST HLA-DRB5 HSP90AA1 IDH2 IL2RG IL32 ISG20 ITGA4 ITGAL ITGB1 ITM2A KLF2 KLF3 KLRD1 KLRG1 LAG3 LAT LCK LITAF LYAR MAP2K2 MATK MAZ MED10 MRPL10 MT1E MT1X MT2A MYBL1 MYL12B NCOR2 NKG7 OPTN ORAI1 PARP8 PATL2 PAXX PIK3R1 PIP4K2A PLAAT4 PPP2R5C PRDM1 PRF1 PRKCH PTMS PTP4A2 PTPN4 PTPRC PTPRCAP PYHIN1 RASAL3 RGS1 RNF125 RNF19A RNF213 RSRP1 RUNX3 S100A10 SAMD3 SEPTIN7 SF3B6 SH2D1A SH2D2A SIT1 SKAP1 SLFN5 SRSF7 SSBP4 SUN2 SYNE1 SYNE2 TERF2IP TGFBR3 THEMIS TIGIT TLE5 TNFAIP3 TSC22D3 TSEN54 TUBA4A VAMP2 ZAP70 ZFP36L2
Column: mmc3.xlsx-Table_1-Supplementary_Table_1_138_highly_differentially_expressed_genes_in_CD8_Tem

Genes (49): ANXA1 C12orf75 CCNH CD2 CD3D CD8A CD8B CMC1 CTSW FGFBP2 FKBP11 FYN GBP5 GNG2 GZMA GZMB GZMH GZMK HLA-DRB5 IL2RG ITGA4 ITGAL KLRD1 KLRG1 LCK MATK MRPL10 MT1X MT2A MYBL1 OPTN PARP8 PATL2 PIK3R1 PIP4K2A PRDM1 PRF1 PRKCH PTMS PTPN4 PTPRC SUN2 SYNE2 TGFBR3 THEMIS TIGIT TNFAIP3 TUBA4A ZFP36L2
Column: mmc3.xlsx-Table_2-Supplementary_Table_2_Genetic_instruments_of_HDGEs_harmonization_and_Steiger_filtering_results_for_MR_analysis

Genes (23): ANXA1 CD2 CD3D CD8A CMC1 CTSW FKBP11 GBP5 GZMB GZMH ITGA4 KLRD1 MATK MRPL10 MYBL1 PIK3R1 PTMS PTPN4 SUN2 SYNE2 TIGIT TNFAIP3 ZFP36L2
Column: mmc3.xlsx-Table_3-Supplementary_Table_3_The_result_of_MR_for_HGES_and_CD_and_RA

Genes (49): ABLIM1 ADGRG1 CCL5 CCR7 CD27 CD38 CD55 CD69 CEMIP2 CLDND1 FKBP11 FOS FOSB GBP5 GNLY GZMH GZMK HLA-DRB5 ITGA4 JUND KLF2 LEF1 MAN2A1 MATR3 MBD2 MRPL10 MYBL1 NFKB1 NFKBIZ NKG7 NR4A2 PELI1 PMAIP1 PTPN4 PTPRCAP RGS1 RLF RPS17 RSRP1 SARAF SATB1 STAT1 SUN2 SYNE2 TCF7 TMEM238 TNFAIP3 YBX3 ZNF331
Column: mmc3.xlsx-Table8-Supplementary_Table_8_Switching_of_genes_in_CD8_Tem_with_pseudotime

Paper: PMC11200351
